Paper: PMC9948421
Gene lists read by software from the paper's tables and supplementary files (Rummagene). Names were converted to human gene symbols, whatever the organism studied; row order is not kept.

Column: 40246_2023_458_MOESM2_ESM.xlsx-Sheet1-Gene
Caption: is shown in Fig. 3. The observed somatic variants are listed in Additional file **2**  Additional file 2. Observed somatic variants of 53 T-MN patients
Genes (55): LAMB4, ATRX, TNFAIP3, SETD2, SF3B1, ARID2, EP300, DDX41, SETBP1, BCORL1, CEBPA, EGFR, NRAS, GNAS, ZRSR2, CREBBP, SRSF2, WT1, BCOR, KMT2C, TRAF3, SMC3, NF1, KRAS, CBLC, SMC1A, RUNX1, CBL, MEF2B, CUX1, TET2, IDH1, ASXL1, FBXW7, EZH2, ATM, BRAF, DNMT3A, FLT3, RB1, NOTCH2, ETV6, SRP72, ARID1B, PTPN11, TP53, KIT, KMT2D, PHF6, BAP1, IDH2, DIS3, ABL1, TERT, XPO1
